Source: Rummagene, which extracts columns of genes from supplementary tables. Genes are given as human symbols even where the study used another organism, and not in the table's order.

Genes (10): ACTB AGT CXCL10 CXCL11 CXCL12 FOXM1 GNG4 PENK PTGS2 SST
Column: JCMM-26-1853.nxml--Genes
Caption: PPI networks were constructed using the STRING database. The PPI network showed **2**  The rank of top ten hub genes through degree parameterACTBCXCL10PTGS2CXCL12GNG4AGTCXCL11SSTPENKFOXM1

Genes (384): ABCA2 ABCG1 ACKR1 ACTA2 ACTB ADAM19 ADAMTS16 ADAMTS4 ADARB2 ADD1 ADORA3 AGT AIF1L AKR1B15 ALDH3B2 ALG1 ALKAL2 ALOX5AP ALPL ANK3 ANXA2 AOX1 APMAP ARHGAP32 ARHGEF26 ARL17A ASCL5 ASPN ASS1 ASTN1 ATP12A ATP13A4 AVP AVPR1A AXIN2 BAIAP2 BCL11B BDKRB1 BIN2 BIRC3 BNC2 BRINP2 BRK1 BST2 CA12 CA4 CABYR CALHM6 CAMP CAPN6 CAPS CASKIN1 CAV2 CBLC CCDC71 CCL23 CCNYL1 CD109 CDC14A CDC25B CDC5L CDH13 CDH16 CDH3 CDKN3 CENPH CENPU CENPV CES4A CHI3L2 CHODL CHRDL1 CHRNA6 CHST11 CHST4 CKAP2L CKMT2 CNN1 COL23A1 COQ3 CPT1A CPVL CPXM2 CTAGE4 CTHRC1 CTNNA2 CTSZ CWH43 CXCL10 CXCL11 CXCL12 CYP26A1 CYP3A5 DAPK2 DNAH9 DOK5 DRC1 DUOX1 DUSP2 EDA EDNRB EFEMP1 EHF ENC1 ENPP3 ENTPD3 EOMES EPHA3 ERBB4 EVX1 EXO1 F13A1 FAM107A FAM110C FANCD2 FBRSL1 FBXL16 FETUB FGD4 FHAD1 FKBP5 FOLR1 FOLR3 FOXB1 FOXM1 FUS FXYD4 GAL GAS1 GBP1 GIMAP2 GJA1 GLT1D1 GMPR GNG4 GP2 GPR68 GTF2A1L HAPLN1 HECTD4 HES5 HGD HNRNPA1L2 HNRNPAB HNRNPH3 HOMER2 HOOK3 HOXB3 HOXB8 HSD11B2 IGSF9 IL2RA INHBA IRF6 JAKMIP2 JUP KCNAB3 KCNC3 KCNG1 KCNMA1 KDR KIFC1 KIR2DS2 KLHL13 KLRC1 KLRC3 KRT31 LATS1 LCN12 LDHA LEFTY2 LGR5 LIF LONRF3 LPAR3 LPCAT1 LRRC1 LRRC2 LRRTM1 MAB21L3 MAMLD1 MAP2K6 MARCHF5 MARK2 MCOLN2 MED18 MEGF10 MELTF MFAP4 MGP MICAL2 MINPP1 MLPH MMP26 MOB1A MOGAT1 MORF4L1 MPZL2 MROH1 MS4A6A MSLN MT1F MUC1 MUC13 MYADM MYH14 NAGA NALF2 NBEAL2 NEBL NEK10 NFIA NFIB NKAIN1 NKX2-1 NLRP2 NPR3 NTRK3 OAS2 OCA2 OLFM1 OPRK1 OR7A5 OVOL1 PAPOLA PAPSS2 PARG PARP8 PBX2 PCDH1 PCDH17 PCSK1N PCSK6 PDE6A PDK4 PDPN PDZD8 PDZK1 PENK PEX5 PGBD5 PHF24 PHF8 PIP5K1B PITHD1 PIWIL2 PLA2G10 PLA2G4F PLCB1 PLCXD3 PLD5 PLPP4 PNMT POLE2 PPARGC1A PPP1R1A PRAG1 PRKAG1 PRKAG2 PRL PRR15L PSG8 PSMD10 PTGS1 PTGS2 PTK6 QTRT1 R3HDM4 RAB11FIP4 RAB27B RAB32 RAB38 RABGAP1L RAD51AP1 RALBP1 RANBP17 RAPGEF6 RASGRF1 RBM47 RGS20 RGS9BP RNASE6 RNF183 RRM2 RSPO3 RXFP1 S100A9 SACK1B SCARF2 SCGB1D1 SCGB1D2 SDHC SERHL2 SERPINA4 SERPINA5 SFRP1 SGCD SH3RF2 SIDT1 SLAIN1 SLC13A1 SLC1A1 SLC23A1 SLC24A4 SLC25A29 SLC25A48 SLC26A7 SLC34A2 SLC38A2 SLC39A14 SLC39A2 SLC43A1 SLC43A3 SLC46A2 SLC4A7 SLC7A4 SLC7A7 SLITRK5 SMAD9 SMIM24 SMTNL2 SNCA SORBS1 SORD SOX7 SPATA13 SPC24 SPC25 SQLE SST ST3GAL6 STOML3 SULT1E1 SULT2B1 SUPT16H SUSD4 SYT11 SYT13 TCF7L1 TDRD9 TESMIN TFCP2L1 TFPI2 TGM2 TLR5 TM7SF2 TMED6 TMEM35A TMEM61 TNC TNFAIP6 TNFRSF13C TNFRSF1B TNNC1 TOMM20L TOP2A TPM1 TRIM46 TRPM6 TTC21A TXNDC16 UCHL1 UGT1A10 UNC5B UPK1B USP33 USP53 VCAM1 VDAC3 VEPH1 VIPR2 VIRMA VTCN1 WFDC2 WHR1 WHRN WLS WNK4 WWC1 ZBED2 ZBTB16 ZC3H7B ZDHHC11 ZMYND11
Column: JCMM-26-1853-s001.docx-0-mRNA_ID
Caption: and processing the acquired DEGs, we then obtained a total of 386 DEMs (Table **S1**)  Supporting Information  Click here for additional data file

Paper: PMC8918409
